Paper: PMC10310381
Gene lists read by software from the paper's tables and supplementary files (Rummagene). Names were converted to human gene symbols, whatever the organism studied; row order is not kept.

Column: 23-0254.pdf-0-Patient_no
Genes (11): C12orf57 C6 C5 C3 SUPT20H C2 C7 BBS9 C4A C9 PLAC8

Column: 23-0254-Techapp-s1.pdf-0-Unnamed_0
Caption: female, who had been infected with C. vulturna during January 1, 2019–October 26, 2022 (**Appendix**)  AppendixAdditional information about Candida vulturna outbreak, China
Genes (6): C3 C2 C4A C6 C5 C7
